Paper: PMC6892141
Source: Rummagene, which extracts columns of genes from supplementary tables. Genes are given as human symbols even where the study used another organism, and not in the table's order.

Column: 12943_2019_Article_1109.nxml--Type
Caption: post-modification regulation will contribute to reveal the mechanism of m6A in cancer comprehensively (Table **3**)  Roles of m6A in RNA metabolism and cancerEIF3YTHDF1IGF2BP2YTHDF2translationIGF2BP3degradationIGF2BP1
Genes (14): HNRNPA2B1, HNRNPC, YTHDC1, WTAP, METTL16, YTHDF1, FTO, YTHDC2, YTHDF3, YTHDF2, METTL14, VIRMA, ZC3H13, RBM15

Column: 12943_2019_Article_1109.nxml--enzyme
Genes (8): LAMTOR5, METTL3, METTL14, BNIP3, SOX2, SP1, FTO, ALKBH5

Column: 12943_2019_Article_1109.nxml--readers
Genes (6): IGF2BP3, YTHDF2, EIF3A, YTHDF1, IGF2BP1, IGF2BP2
